Paper: PMC6296443
Source: Rummagene, which extracts columns of genes from supplementary tables. Genes are given as human symbols even where the study used another organism, and not in the table's order.

Column: v1.xml-Table_6-Gene
Genes (5): BRCA1, BRCA2, VHL, APC, PTEN
